Paper: PMC11703175
Source: Rummagene, which extracts columns of genes from supplementary tables. Genes are given as human symbols even where the study used another organism, and not in the table's order.

Column: nihpp-2024.12.28.630631v1.nxml-Table_1-FIMO_Motif_Fraction_Analysis
Genes (14): TAF1, EGR1, NFYA, NFYB, FOXI1, KLF4, KLF14, TBX15, KLF16, CEBPZ, ELF1, ZNF76, RFX1, PBX3
